Paper: PMC12603141 (part 1 of 3)
Gene lists read by software from the paper's tables and supplementary files (Rummagene). Names were converted to human gene symbols, whatever the organism studied; row order is not kept.

Column: 41598_2025_22937_MOESM2_ESM.xlsx-Table_S2-Table_S2_List_of_marker_genes
Genes (37): CCL4, CD19, MARCO, CD79B, CD24, CD4, CLDN4, TPSB2, CMA1, CPA3, MS4A2, CD68, CD3D, KRT19, CDH1, EPCAM, TPSAB1, COL1A1, MZB1, CD14, PECAM1, CD8A, KIT, CLDN5, MS4A1, CD163, VWF, CD38, LYZ, CD86, CD79A, DCN, CCL5, CD3E, KRT18, AIF1, JCHAIN

Column: 41598_2025_22937_MOESM2_ESM.xlsx-Table_S5-Table_S5_Differentially_expressed_features_in_each_treatment_status_from_1_211_metacell_data
Genes (991): MCRIP1, BEX3, TSPAN9, NEXN, C18orf32, ENO1, MTLN, EGLN3, ELOC, BCL2A1, BOK, SMIM30, MT-ATP6, ELOB, HACD2, KCNK15, LRRC75A, WFS1, DDX3X, SFRP1, GATA3, INSR, CD48, LONRF2, TOMM70, EPS8L1, VCAM1, PRX, USF3, FAP, MMP7, GPRC5A, HES1, S100A1, TESC, PIGBOS1, NFE2L3, COL15A1, CDCP1, ZBP1, SATB1, DMAC1, GCN1, THBS2, KANSL1L, CFH, ZNF84, ACSM3, NGRN, DDX6, CERCAM, TRIM47, HOXB2, CLDN3, NBPF10, DNAJC15, EEF1G, PABIR3, NUDT14, PTPN4, DEPP1, CACHD1, LUM, LRATD2, STAT5B, TPPP3, CARD19, MT-CO3, NIPSNAP2, TNFAIP2, KMT5A, CENPW, CXCL3, TNFRSF12A, EGFL6, BUD23, NPL, CCN2, HCFC1R1, CA11, CARNMT1, SLC11A1, PLAC9, AIF1, TACSTD2, WASHC4, THAP12, KLHL35, NR2F2, EEF1AKMT2, CFB, MT1G, MUC16, ANKRD42, JUND, ZBTB20, PTGDS, CRISPLD2, CLDN1, UFD1, FBXL20, H1-3, C3, RSAD2, S100A14, SLC16A3, SF3B6, MBNL3, LRRC1, MX1, ATF5, BEX5, SPP1, STARD4, RNF212, MRPL57, PRMT9, FAM78A, FYN, MMP9, C6orf132, CHST7, CDK13, KRT8, SOCS2, HAPSTR1, IGF2, ZBED6, MT-ND5, GAS1, MT-CO2, ITM2A, WNT10A, ARID1B, COL6A2, TNRC18, CEP70, ITGB4, ATP5F1B, CAPS, SPINT1, PTGES, ATP5MC1, ZNF10, CFD, GPX3, C1R, RGS9, CST6, H2BC15, PTPRU, CXXC5, CLU, MBD5, TINAGL1, PIP4P1, NBL1, ZNF704, GASK1B, C9orf72, SPPL2B, ADAM8, ZNF765, PTGIS, CD14, RCAN1, MALL, ZNF503, CD4, HCST, SMN2, SMIM10L1, CCL4L2, HACD4, BORCS8, DOK5, PLK2, TRERF1, PRKAR2B, AGRN, RAB33A, GOLGA8B, CCL4, GPSM3, FGFR2, CD37, SRSF10, KHDC4, SPART, ZFP36, RUBCN, PPP3CA, TYMP, MT-ND1, KLHDC1, ZBTB47, NNMT, PIR, RBMS3, CRIP2, LAPTM5, RCC1L, SOD3, HLA-DRB5, MT-ND3, IL2RG, PTX3, THY1, SNCG, FSTL3, RNF125, SCO2, MT1M, AMIGO2, RHOD, SS18, CLEC2D, UBTD1, FBLN1, SERP2, DEMA1, PPP4R3A, AHCYL2, ZDHHC20, EMP2, GGT5, HLA-DQB1, RFX3, PMEPA1, PLCG2, MROH6, NOL4L, LY6E, LCN2, SLC2A1, EMSY, FOXC1, CNN1, CDC14A, VSIR, MAVS, SLC7A2, ADIRF, ATP5IF1, GPX1, SQOR, JPT1, GATD3, STARD9, UMAD1, ELN, FXYD1, IL15, PRRT2, RAD50, IFI44L, MUC1, ADAMTS9, TGFBI, MXRA8, MRM3, DLC1, NBPF15, KYAT3, ECHDC2, IFT22, RASSF2, ATP5MJ, LIMD2, NFIA, LUC7L2, FERMT3, ELOA, HAPLN3, NSMCE3, NAP1L5, GMIP, CRIM1, EPHB2, SLC1A3, SERINC2, TRIOBP, KPNA5, RMP64, DRC9, SLIT2, KIZ, RSRP1, SLPI, DMD, LCP1, LAMB1, CCDC69, KMT5B, CREM, OTULINL, MYADM, ANXA3, CCL5, ZNF891, HES4, MRM2, CD248, ZPR1, TCEAL9, ZFYVE16, ATP5MC2, PTGFRN, LIFR, TMEM158, CAPG, WAPL, RGS1, COL1A1, TYMS, FAM20A, SNX10, HSPB6, KLHL23, KCNMA1, GBP5, ZNF708, MT1E, MT2A, PCDH7, ARHGEF6, SPEG, TACC1, KLF2, PON2, EVI2A, ZNF516, TMSB15B, RTL8A, ADCY9, PPIC, ATG101, MORN1, LOXL1, RAB12, GNG11, ARL4C, RIPK2, SYTL3, TNFRSF21, S100A2, UQCC3, ESS2, GPD1L, HMOX1, SGF29, HMGA1, RACK1, ARRDC3, TMEM267, TZMP1, TSHZ1, SLC38A5, INAFM1, TMEM54, DEF6, TAMALIN, PRRG1, GMPPB, PRKCH, MYH11, MX2, SP4, IL7R, MMP24OS, SELENOH, C1QA, EVA1A, PAX8, MTX3, COTL1, SINHCAF, PPM1K, SLC44A2, CRYAB, DSC2, NR2C2, CTSL, SLF1, SPARCL1, PPP4R3B, PHETA2, BLTP1, ADAMTS2, TNNT1, AHNAK2, TLE4, CHST11, AKR1C3, RALGAPA1, EFNA5, CTSK, CYBC1, MT-CO1, ATP5F1E, ZC3H11A, UNC5B, MMP2, SMARCA2, NBPF19, AEBP2, SRSF8, MT1X, TM4SF1, EPCAM, PHKG1, SLC71A2, BCAM, SYTL4, CDS1, SOCS3, SLC7A7, GNG10, SERPINB8, PXDN, ALDH5A1, DYNC2H1, HBA2, MT-ND4, CNOT9, MGP, NUSAP1, LYZ, APCDD1, PLPP5, CCDC186, MYO1F, NSD3, HIPK1, OTULIN, LIG3, AMOTL1, EVI2B, BAIAP2L1, NPIPA1, KIAA1671, GPAT4, NDUFAF8, PCSK1N, COL5A1, PPP6R1, LAPTM4B, ATP5MG, AK6, DGCR6, ABCA5, SEMA3C, NAA60, IGFBP5, ATP5ME, BTG2, RXYLT1, ABCA1, FZD7, MAP3K4, SRPRA, CRYBG3, RBP7, IFI27, SPTLC1, ZBTB16, CIMAP1B, SDHAF3, MEST, HOXB7, RAB5IF, CLN6, SEZ6L2, CTC1, C4orf36, CFAP36, ITGB7, RAB29, EPSTI1, HDHD5, OPN3, IFI6, UTRN, ABCG1, CD59, NSUN6, CFI, IGFBP7, RETREG2, PDK4, HOXD8, EGR1, VIRMA, SLC12A6, RTL8C, LSM8, ARL15, CA5B, ATP8A1, CLMN, PDK1, DNAJC27, SEC22B, MDK, ARIH1, LINS1, HACD3, BRAF, C11orf96, CFAP97, SDC1, ALG10B, COPS9, TIMM29, SPATA6, TGFB3, GNLY, AR, NID1, SRCAP, RAB13, SACK1H, CORO1A, C1QTNF1, EFNA1, FBLN2, GSR, GLMP, SENP7, CPE, CCL3, SHISA4, NPTN, TSPYL1, ANGPTL2, IFI30, ARHGAP29, SECTM1, ATP9A, PELI2, CCNQ, TMEM231, ATP5PO, DCPH1, POSTN, CD52, OSBPL10, SUSD6, ATP5MK, WFDC2, SLIT3, ECRG4, SGK3, OGN, RAC2, NBPF14, MAL2, PPP1R14A, VWA1, C11orf71, SLC12A8, LSR, NR4A1, SH3D19, ASPHD1, LIMCH1, PTP4A3, CTSB, NAXE, PLPBP, CTSS, ENO2, KCNK6, BOP1, SELENOS, NFIB, PUM3, TNFAIP6, ZNF518A, ATP5F1C, GDF11, SRGN, NKG7, KATNIP, PLAU, S100A4, CCDC170, INTS6, AKT3, MYDGF, MACO1, PLCL2, PPL, HSPB2, NCBP3, SELENOW, BABAM2, GPRASP1, SNED1, EXOSC6, FOS, FCGR2A, SARAF, SRGAP2B, GPC1, ZNF264, TNFAIP8, GPR65, OAS2, ITGA6, ITPR1, PIGN, RPS17, STMP1, RHPN1, ATP5MF, ID1, ICAM2, NPIPB15, HMGN5, KRT19, TRAPPC2B, HLA-DQA1, BGN, RARRES1, DZIP3, FXYD3, PYCR1, BORCS7, APOD, SELENOM, CPTP, AKNA, GK5, SNU13, PTN, ITGB2, GRAMD1B, KIFBP, TCTN2, PDGFRL, ERO1A, BASP1, CXCR4, LDLR, S100A9, ETFRF1, APBB1IP, PTPRS, CYBA, UTP4, FBXO32, DOCK5, PPP1R12B, KLK6, PHLDA3, SELENOK, TXNDC16, PTPA, SLC16A7, NR4A2, SLF2, ISG15, ANPEP, AQP1, METTL26, PGK1, HBB, FAM234A, DSG2, ALDH1A3, G0S2, WASHC3, SPA17, ABLIM1, DNMBP, C19orf33, HYAL2, ICA1L, COXFA4L3, TMEM47, S100A8, FABP5, COL3A1, UTP11, CHI3L1, HMGCR, DCN, ADAMTS1, DERL3, LTB, CNN3, CLDN11, SELPLG, SNRPN, CCND1, BNIP3, IL17RE, BORCS5, HSPA1B, ICE2, SLC39A4, NICOL1, IGFBP6, TPD52L1, NOTCH3, EDN1, FOLR1, MESP1, TOGARAM1, TYROBP, ERG28, NOP53, VCAN, MESD, THBS1, ISLR, SPARC, COL5A2, SULF1, ABHD11, PLA2G6, STEAP1, NDRG2, ZNF141, ARHGAP30, RARRES2, HTRA1, PHLDA2, TP53I3, MT-ND6, ELAPOR2, FGF18, ARHGAP26, TMTC1, FAM3C, CFAP20, ALDOA, C1QTNF3, DRC11, SMIM22, OLFML2B, S100A16, CDKN2B, MFAP2, CKB, ZNF331, INTS11, ATP5PB, CDC42EP5, CDKN2A, TFPI, HSPB1, VPS13C, NAIP, MPDZ, DEFB1, LEPR, EVA1C, FNDC4, MLLT1, IL18, TK1, FOSB, RILP, UPP1, HK2, RGS10, AXIN2, PCNX4, ZMAT1, CMPK2, KAT2B, RPS6KA5, ALDH1B1, TMEM107, C1S, PODXL, COL8A1, MINDY2, SH3PXD2B, MFGE8, APOOL, RBSN, KRT18, CALD1, MEF2C, AMPD3, IL10RA, MSI2, SAP30, INHBA, NCALD, HNRNPH1, IRAK1BP1, SRGAP2C, MMP23B, EPHA2, UVSSA, CCDC80, ERBIN, CYREN, C1QTNF6, LST1, CPXM1, HOXB4, ADGRE5, CFAP298, TSHZ2, MDFI, NR4A3, RAMAC, GABARAP, CD69, PCOLCE, NOMO1, MICB, DENND4A, TMEM120A, RAC3, CXCL1, BACE2, SFRP4, MTERF4, EP300, WDFY2, ELF3, CELF2, SFRP2, NR2F1, PTPRC, ALDH1A1, IRF7, CXCL10, CLN3, DRC8, H2AC25, TPBG, IL4I1, KIF16B, ITGA4, RPS10, RERG, DUSP23, POU2F2, SELENOT, TACC3, SORL1, PRELID3B, SLC49A3, ESR1, CST3, NHLRC2, KDELR3, MT-ATP8, OAS3, SERINC5, DSP, HPF1, MMP11, RELB, RGS19, NUP58, ATP5F1D, SLC22A5, SLC17A9, PLCB1, FRZB, ATP8B2, ICE1, SVBP, PHLDB2, OAS1, FCER1G, MATN2, TRA2A, CD68, RBP1, ZNF26, MGST1, POLD4, SLC5A3, ADAM12, TRIR, CEBPZOS, IL1B, VLDLR, CMTM8, HSPG2, TENT5A, MXRA5, SH3BP1, PTPRN2, PSORS1C1, REX1BD, SERPING1, RGMA, COL1A2, RTRAF, ZNF90, TIMM23B, EIF4EBP1, SMIM29, SLC23A2, DMAC2, RPS6KA1, FDX2, FN1, CD9, RNF122, MRPL30, UBE2C, SYNE1, CPLX1, ATP5PD, H2BC12, LGALS3BP, RTTN, MT-CYB, RPL17, OASL, RTF2, C2, GRK2, PERP, TGFBR3, CRABP2, COL9A2, MCRIP2, AGO2, ZEB2, SLC40A1, MAP3K12, MCUB, PAXX, SHB, ITIH5, TLNRD1, FAAP20, CCN1, BCL2, KRT7, THEMIS2, CHPF, TMEM263, CD302, C1orf162, KCNN4, CLDN7, SMIM26, CXCL12, SYNE2, NRDC, STXBP2, TRIB3, CLDN4, PTTG1, COL16A1, MSLN, ID3, KIF27, HIC1, MT-ND4L, SPRY1, ZDBF2, ERO1B, TUG1, IGF2BP2, PDCD4, PCNX1, CASP8AP2, U2AF1, ATP5F1A, ATP5MC3, NKAPD1, ATP5PF, CCDC32, AP1AR, ARMCX4, QTRT2, PYM1, THSD4, HIKESHI, ERVK3-1, CD53, RTKN, LYSMD3, SLC33A2, MRPL58, PNRC2, CTHRC1

Column: 41598_2025_22937_MOESM2_ESM.xlsx-Table_S6-Unnamed_1
Genes (312): SOX17, USF2, MYPOP, DBP, BHLHE41, CREB1, KLF10, TGIF1, CUX1, ZFP62, ZNF362, GTF3C2, PPARD, POLR3A, REL, CREB3L2, TAF7, FOSB, HSF2, SMARCC2, ELF1, DDIT3, SP1, FOSL1, ELF2, BACH1, CREM, TBX19, EP300, KLF6, MXI1, KLF5, SIX5, KLF8, NFIC, IRF7, ATF6B, KLF9, NR2F2, MITF, POLI, GTF2B, ZNF429, BRF1, AR, ZNF211, ZNF467, GATA6, PHF8, NFKB1, ATF1, CERS2, MEIS1, NFYB, ZNF561, CLOCK, BHLHE40, TFEB, PSMD12, HMGB3, CHD2, KLF12, RFX1, ZSCAN2, DEAF1, SP4, ZNF513, KLF3, ZNF26, SOX12, ZNF823, TEAD2, SREBF1, ZNF568, PRDM1, ZNF558, MESP1, NR1D1, JUN, RELB, NFKB2, ZNF519, BCLAF1, HOXB2, MXD4, ZNF143, MAZ, HIF1A, ZNF616, FOXO4, SETDB1, TCF7L1, ZNF529, IRF9, TFDP1, MIOS, TRIM28, ZNF117, FOXN3, REST, ZEB1, ESRRA, ZNF182, E4F1, PHF21A, NFE2L3, YBX1, ARID3A, SNAI1, SIRT6, HOXB4, NR2C1, MAF, ZNF236, JUNB, LEF1, GMEB2, STAT2, RARG, IRF2, GTF2A1, RUNX1, SETBP1, RFX5, TCF7, ZBTB7B, HIC1, MEF2D, MAFF, RFX2, BDP1, MEF2C, ETV2, RELA, ETS1, MAFG, RBBP5, CEBPD, SF1, SOX13, TP53, CEBPG, POLD2, TBP, E2F6, CEBPZ, JUND, EGR1, CERS6, ZNF75A, ZNF274, ZBTB33, KLF2, UQCRB, ELF4, BACH2, NFIL3, ZNF569, ZNF444, RFX3, KLF11, NFYC, ZNF585A, HOXD8, RXRA, ATF3, PLAGL2, NR2C2, MSC, THAP1, ZNF629, ZNF780A, TEF, ZNF565, ELK3, SOX4, FOSL2, FOS, ARID5B, SMC3, HINFP, MAX, SP3, ZNF141, RREB1, RUNX2, ZNF76, SRF, ZNF814, ELK1, MYC, ETS2, GLIS2, SP2, POLR2A, GATA3, MAFB, ARNT, HDAC2, NR1H3, POLE3, FOXO3, GABPA, BCL6, HOXB7, FOXP1, UBTF, STAT5B, BATF3, CREB3, YY1, E2F3, E2F4, RARA, NR1D2, ZNF219, TFE3, TCF12, ZNF232, STAT3, CTCF, TEAD3, NR1H2, RUNX3, KLF13, MXD3, NFATC2, TCF3, PBX4, ZNF768, TAF1, SNAI2, MAFK, TEAD1, IKZF1, ETV7, SIN3A, RAD21, NRF1, ZNF571, MYLK, TGIF2, KLF16, ZNF281, ZNF333, HLX, ELK4, MLX, CREB5, GMEB1, TEAD4, STAT1, KLF7, AHCTF1, EGR2, IRF3, ZNF384, GABPB1, ZNF460, HIVEP3, ZNF358, FOXC1, ATF5, IRF1, XBP1, KLF4, ETV6, NR2F6, NR2F1, BCL3, PBX1, FOXJ3, NFE2L2, RFX7, WT1, ZNF217, ZBTB14, USF1, CREBL2, HSF1, IRF8, ZFP1, UBB, ZNF605, ATF6, PBX3, NFYA, ELF3, PKNOX1, SMAD1, ATF4, BRF2, FLI1, TCF4, CEBPB, EGR3, RBPJ, NFIA, ZNF91, ETV5, PATZ1, FOXP4, NFATC1, ATF2, ZBTB7A, ZNF510, NFATC4, ZNF740, SREBF2, FOXO1, KDM5A, IKZF2

Column: 41598_2025_22937_MOESM2_ESM.xlsx-Table_S7-Unnamed_1
Genes (242): ZNF605, KLF9, FLI1, NR1H2, POLD2, CREM, MAX, ZNF91, ATF1, MAFB, CREB1, AR, FOS, FOSB, STAT5B, JUN, SP4, HOXB4, NR1D2, ZNF561, NFYC, THAP1, ESRRA, TFE3, KLF12, CREB5, NFKB2, NFIA, MYC, GABPB1, ARID5B, MESP1, MAFG, STAT2, PBX3, SIN3A, RELA, BCL6, TEAD4, ETS1, HDAC2, MEIS1, GABPA, KLF2, RREB1, KLF5, AHCTF1, ZNF467, BATF3, STAT3, ATF3, STAT1, DEAF1, NFKB1, SF1, NR1H3, FOSL2, SIRT6, SMC3, BCLAF1, UBTF, UBB, ELF3, TCF12, TEAD1, RUNX3, NFATC4, PBX1, RUNX2, TP53, ZNF358, FOSL1, KLF10, CREB3L2, FOXN3, NFYB, POLR2A, ZNF26, ETV6, NFE2L2, FOXP1, MSC, MAFF, RBPJ, GMEB2, CLOCK, SOX17, EGR3, EP300, RFX2, SP1, PBX4, SIX5, CEBPB, SNAI2, KDM5A, XBP1, KLF4, EGR1, FOXO1, ZEB1, MAZ, DBP, HOXB2, LEF1, CEBPZ, KLF7, CREBL2, JUNB, SOX12, GATA3, TF, YBX1, ETS2, CHD2, E2F6, PKNOX1, ELK3, MYLK, ATF5, NFIL3, ATF2, ZNF571, ATF4, RFX5, RAD21, ZNF219, TEAD2, ZNF274, NFIC, TRIM28, ELF1, KLF3, SMAD1, BDP1, GTF3C2, CERS2, E2F3, ARID3A, NR2F1, MXD4, RELB, DDIT3, ZNF76, ZBTB7B, BCL3, ELF4, IRF3, TEAD3, NR1D1, BHLHE41, HSF2, ZNF814, MLX, BACH1, HINFP, TBP, JUND, FOXP4, GLIS2, HMGB3, MAF, PLAGL2, TAF7, USF1, SETBP1, PRDM1, RARG, SREBF2, SETDB1, TFEB, FOXO4, RFX3, CREB3, CEBPD, ATF6B, ZNF236, SMARCC2, ZNF117, TGIF1, GATA6, TCF7, RARA, SREBF1, IRF1, PPARD, FOXO3, RUNX1, ELK4, HLX, E2F4, IRF2, REST, ZNF629, IRF8, IRF7, IKZF1, CTCF, NFE2L3, CUX1, WT1, RXRA, KLF16, KLF13, HOXB7, NFATC2, BHLHE40, TCF4, TAF1, NFATC1, MXI1, ZNF217, USF2, ZSCAN2, TFDP1, HIC1, ATF6, MXD3, ELK1, PSMD12, POLE3, UQCRB, HIF1A, KLF6, TEF, REL, RBBP5, CEBPG, SOX13, ETV5, BRF2, MEF2C, MITF, TCF7L1, EGR2, IKZF2, NR2F2, NR2F6, HSF1, MAFK, YY1, SOX4

Column: 41598_2025_22937_MOESM2_ESM.xlsx-Table_S7-Unnamed_2
Genes (1808): NAGK, ITGA1, NDUFB7, CENPF, SLC7A1, CXCL12, C1QTNF1, POM121C, ZBTB20, EPHA2, THBS2, CHMP2B, PSMB8, FYN, RNF146, OAS1, MAT2A, SARAF, MYO1F, ANAPC11, RNPS1, IRF7, SLC25A33, MFSD1, FMNL3, OTUB1, PGM3, UBB, ISG15, TBCD, MAPK11, COQ10B, GLT8D2, TNFSF14, APOL3, OAS3, PDIA4, IER3, ETS2, ZNF592, NRP1, SLC7A7, MAST4, MSN, ANAPC16, FXYD3, SLC6A6, IKZF1, HLA-F, GDI2, GGH, CACHD1, TMEM205, KLHDC8B, EHD1, CHMP4A, COX16, EXT2, PLD1, CHMP5, LAP3, RNF11, MXD1, SYNE2, ACSL5, MAPK12, ITPA, PPFIBP2, SC5D, CLIC3, MTMR10, ELMO1, ZNF217, CLDN7, VCAN, KIF20B, EPS8L2, CHORDC1, LPIN2, CALD1, AR, COL27A1, MAP3K2, ZC2HC1A, TYMS, GEM, PARVA, ABCA1, CELF2, ARHGAP18, FRMD4A, RPS12, PEX3, YPEL5, RTL8C, FAM107B, WEE1, GOLM1, DHX58, PLAT, MYO1B, VIM, PELI1, ID1, RBX1, RBMS3, POM121, EVL, MGAT2, FUCA1, UNG, MAP2K2, FBLN5, RAB11FIP1, HOXB7, EEF1E1, COX19, STT3A, LAT, GON4L, CCDC80, TRIM59, CD83, CMTM7, ZRSR2, EPAS1, FAM20A, CCL5, ETS1, EHMT2, CD99, LSP1, SREBF1, ITGB4, SNRNP40, MTDH, SPEG, SBNO2, CD48, PXDC1, ABHD17A, USP1, AKR1A1, HEG1, SAMD1, RCAN2, CD69, RCSD1, LRRC14, CAMK1D, RBM17, NR4A2, APH1A, HERPUD2, FRMD6, TAGAP, MYH10, RHOU, ZMAT1, CCL4L2, C20orf96, ERRFI1, HLA-B, MEPCE, NR2F6, NOL4L, FBXW7, PTP4A2, SOD1, PLAC9, NDUFAF4, MIF4GD, EIF6, PTGIS, SPATS2, ENSA, IFNGR2, ADAMTS2, FOSB, CES4A, TANC2, RACGAP1, CENPH, SH2D3C, EPC1, SH3KBP1, DDX3X, CDS1, DSG2, DOCK4, MYCBP2, PRP4K, SLC9A8, TRABD2A, HSPA8, HELZ, MT-ND4, RNF130, NR3C1, CDC42SE2, PNP, MAP2K3, MDK, PHPT1, SYTL1, PPP2R2A, SMC4, NOTCH1, WBP11, RORA, TESK1, SHMT1, TYROBP, PLXND1, GTF3C6, CMSS1, SH2B3, BNIP3L, SPATA2L, HSPE1, SSH1, CYREN, NFIL3, PTPRM, RGMA, PIERCE1, RHPN1, DYNC1LI2, DAXX, CENPK, NFIB, WDR54, FOXO3, YRDC, APBB1IP, LDLRAD4, AMOT, PARP14, KLF10, MYL9, C21orf58, LAMA5, LMF2, ATP11C, HTRA1, NFKBIB, KCNK1, MICAL2, ZC3H6, HINT2, PLEKHH2, DYRK3, ETF1, GBGT1, DRAM1, LGALS3BP, SNRPC, MT-ND1, MYO9B, PNPLA2, GCLM, CALM2, MSLN, SOCS3, SIPA1, ZFYVE28, BTG1, TPT1, NFKB2, IGF1, MSRB3, LNPEP, UGDH, ZMAT5, SGCB, MT-ND5, CDK1, TOMM22, AK2, KDM6B, BICC1, MAPK6, OSBPL10, WDR82, PMEPA1, MRPS23, KLF6, HLA-A, ARL2BP, DYNC1I2, ATP5MC3, IFI27, PER2, MMP14, TACSTD2, CMTM6, PDZD11, PABPC1, PTPN7, IFIT2, MT-ND6, CCL4, TLE5, SP110, CWC15, JUNB, ELF3, NBL1, ATF7IP2, ATF3, CC2D1A, BRK1, LATS2, AKIRIN2, NFIA, RPL17, GRB10, ADM, IFI35, NFKBIE, TPR, CPXM1, MGAT4B, TWSG1, SKAP2, TMEM60, SERPINF1, FMNL1, IFFO1, RHOH, ABL2, HLA-DMB, ANAPC4, CD320, EPHB4, SLC25A25, PPP3CC, GPAA1, C1QTNF6, CAMK2D, SERPINE2, STMN3, ZNF33A, COX7A1, NPDC1, DAPK3, KALRN, SEMA4D, NFE2L2, PIM2, DNALI1, PRRX1, RHOQ, CYP27A1, SF3B6, COL6A2, APLP2, GAB3, RPS23, TAP1, MYDGF, LTBP4, TCF7, PRCP, TFPI, PLEKHA4, NUP58, SLC11A1, GAS7, PPP1CC, PEX19, GNG11, ACACB, GRAMD1B, GORASP2, VDR, CD302, RAC1, FKBP11, MBNL1, ABCG1, BCL3, RPS27A, RAB11FIP4, PPP1R15B, ARF1, PIP4K2A, POLR2A, SLC43A2, CWF19L2, IRF2BP2, AXIN2, CSE1L, NUSAP1, PLCD3, UBA52, LTA4H, CCDC12, EIF4A1, CEBPG, SRRM1, SSBP2, PCSK7, TPRG1, RBM3, EFHC1, NOP16, ENAH, STARD10, RASIP1, MAPRE2, COL18A1, CD7, DUSP4, VASP, ALDH1A1, CDK11A, TMUB1, COL1A1, PLEKHM2, ARL6IP1, RNF125, AKR1C3, MROH6, C19orf33, IL4I1, FAM3C, METTL16, NCOA4, SYTL4, SDCBP, QSER1, METRNL, SSB, C1QA, JAK1, MR1, B2M, SPOCK2, LSM5, RFXANK, GAPDH, ARFGAP3, GPRC5A, EPS8L1, EPDR1, ANGPTL2, FKBP10, NDUFA6, DENND5A, COL1A2, WIPF1, BAX, SRP72, DMD, CSTA, NAIP, TTC39C, LPCAT2, EIF3B, FBL, RPL28, CCND3, PXDN, SQSTM1, QSOX1, KMT2E, RAB23, RFTN1, TRANK1, GIMAP1, CSNK2B, DUSP14, ANXA11, SELPLG, NDUFA13, BOP1, AHR, TSPAN13, ST6GAL1, FLT3LG, LY96, AKT3, IRF1, HERC4, FGF7, TMBIM4, ARIH1, N4BP2L2, FGGY, CASP10, PJA2, BMERB1, PPDPF, SDF2L1, RASSF1, KIFAP3, MRC2, CDKN1C, TRAF4, TIMP2, FERMT2, NQO2, KIAA0930, PAPSS2, HDAC7, ANP32B, ITGB7, NPC2, KIF9, CASZ1, HEXIM1, RUFY2, CLSTN1, MAGEH1, CANX, RARS1, FBLIM1, H1-0, SPTBN1, RECQL, GMFG, ECHDC1, MRPL13, MAP3K12, BEND7, DPM1, SAP30, PDLIM3, DPYSL3, NDRG2, PPP1R18, SLC52A2, IFI44L, HHEX, ZNF208, FBLN1, TNF, ANXA3, ZNF331, CNBD2, OGN, PDE9A, ARHGAP44, TFAP4, OAS2, ITPRIP, CCDC88C, SPRY1, ZFYVE16, SMPD1, EPRS1, DENND5B, HDGF, CD63, TXN, CST3, APBA2, PCED1B, CDK2AP1, SKP1, AGRN, ESR1, RPL10A, TNRC6B, MMP19, NAA38, ARMCX1, SLC25A44, SLC45A4, ID4, ARHGAP25, COL16A1, PNRC1, LSM8, ADGRE5, DOCK8, KDM5B, COMMD8, RCN3, EHD4, PPIC, THAP2, YARS1, ITM2C, BNIP3, RPL35, RAI14, DDOST, FLNA, PIK3IP1, RBP7, TSPYL4, PKD2, PRRC2B, SURF4, GALE, PGAP1, KAZN, CTSB, MNS1, KLF9, RIF1, IL2RG, POLR1H, DRC11, MAF, CTHRC1, KIAA1671, CPVL, CTSA, H2AJ, IL16, GRN, FOS, UXS1, IPO11, RYBP, TXNDC11, G6PC3, PPP2R5C, MAGIX, M6PR, GBP4, SDC3, CHD9, GIMAP2, MX2, TNFSF10, TCEAL4, UBR1, UNC5B, MRPS35, SDCCAG8, IL1B, SAMD9, RNF126, GOLGA3, BACH1, ZNF385A, PCOLCE, SMARCB1, MBNL2, UQCRFS1, WDR18, REC8, EEF1D, TMEM141, PRC1, SAMD9L, IFI44, SLC38A5, C1orf54, HSPA1A, CERCAM, EGR2, JUN, SUN2, SEC11C, SLC9A9, TMEM231, CHCHD7, GIMAP4, SMTN, CNTRL, NR4A3, CLDN4, THBS1, LPAR6, HMGB2, HIP1, UTP4, GPX1, ADAR, APOBEC3G, ELP5, MAN1C1, ARHGAP11B, HSH2D, CENPW, NOL8, GSTM3, KLHL26, CHD1, NCK2, COA5, PPP1R10, PMP22, CCNH, APOL6, TMEM45A, TCF4, RPL37, SEMA4A, AMD1, COX7A2, DCAF16, PYCR1, SNRPA1, AHNAK, LCP2, PITPNC1, NRP2, S100A10, MFAP4, ZBTB7A, FGFR1, SERPINB9, DNAJC2, FRMD4B, ANXA2R, NUDCD2, ACTB, MTHFR, BASP1, MED8, PRKACB, RAB8B, DDR1, IER3IP1, PALMD, PRSS23, NME1, RUVBL2, CBX7, MEIS2, TNFAIP6, HACL2, DMXL1, MRPS26, MCL1, VAMP8, KRT19, MRPS15, ARHGAP23, SEC24D, NUP214, RSRP1, RPL29, RB1, TLE3, SYTL3, MAP3K11, ERH, IL32, ERGIC3, CRELD2, RPS19BP1, KEAP1, ITGB2, TUBB4B, GM2A, NRM, SOD3, GPNMB, CAPZA1, CLEC11A, ITPR3, EXOSC4, OXLD1, CTSL, PSMG3, NCAPD2, MYL12A, CEMIP2, TAPT1, ACTA2, STK4, UBA6, NR1D1, XAF1, ACSM3, SLC25A39, RHBDD2, TFRC, IGFBP4, PFDN1, CCN1, C8orf33, SCG5, MCM2, CHMP1B, MAD2L1, RASGEF1B, BBC3, HNRNPL, TMF1, CENPN, RCAN3, ZNF664, SRGAP2C, FILIP1L, SLC35E1, SH2D2A, KLHL5, CCDC85B, CMTM8, NDUFC2, SRSF5, EDN1, SPINT2, ARHGAP30, HUWE1, CHST12, ATF4, FBXO6, DNAJB9, OSMR, COX8A, LTB, SPEF2, ASS1, MOAP1, DUSP1, ZNF544, RBP1, GPCPD1, TMEM140, NEK6, CLIP4, CD248, PTPRE, NAXE, ELF1, PSMB1, PDE4D, TOMM5, PARP8, RPL23, GATAD1, HERC5, FCGR2A, RALGDS, SNAPIN, MAFF, N4BP3, TMEM79, POP7, MAD2L2, BCL6, DCTD, TPM1, AGPAT2, PSMB7, MMP2, COL4A2, ARF4, FTL, MIA2, ATP5PF, GIT2, TECR, COLEC12, CNOT6L, NUDT16L1, C2, MPHOSPH8, HNRNPF, MEF2D, MED13L, PLXDC1, RHOG, ZNF439, LTBP3, RNF144A, RAP2A, GNA13, FAM204A, SLC44A2, SMIM10L1, CBX5, UBE2D3, SENP7, ID3, AKNA, RAB3IP, CDKN2A, APOL2, NABP1, GNAI3, ATP5F1D, STMN1, USP12, RAD21, LCP1, CCL3, CLDN11, GFPT2, OSR2, TUT4, PDGFD, SLC2A3, NFKBIA, ZFP36, CBR3, LAPTM4A, GADD45A, PBX4, DDIT3, CNPY4, MYL11, GBP5, MACROH2A1, TUBGCP2, FDX2, RIGI, TUBB, FNDC3B, ZNF394, NR4A1, DSTN, FYTTD1, ARHGDIA, SAFB, TGFBR2, ENDOD1, COX5B, TMEM41A, SCARA3, STK10, SET, STARD7, USP24, DMWD, GFUS, ITGB5, MIA3, PPP4R2, TPPP3, CCDC6, PIM3, ARID5B, RRAGD, UBE2T, DCP2, IRF8, ACVRL1, SNX6, RASSF7, S100A4, ZEB1, AP1AR, POLR2J3, CD37, RTCB, COX7C, TSPAN15, RASGRP2, YY1, NLRP1, CCDC146, IL15, ELL, UBE2J1, PPP1R37, TMT1A, EAF2, VPS25, CAPS, NCEH1, RHOA, MACF1, IFIT1, MTHFD1L, SDC1, NLRC5, MXRA5, NANS, MAPKAPK3, F2R, RACK1, NEXN, ATP5ME, PTGES2, TMSB15B, CETN2, ZNF516, TBL1XR1, TRIM28, LDLRAP1, EMB, KMT2B, STK38L, UBXN1, DNAJC5, SPECC1, PRDX1, STAT2, SPATS2L, RAN, ITGA4, TPST1, ALOX5AP, OTULINL, APOL1, CLDN1, TMC8, ORMDL3, HERPUD1, TNNT1, GNAI2, NAMPT, RPS6KA1, TBPL1, PEG10, C6orf132, ELL2, STK17B, PLS3, BANF1, FXYD1, HOOK2, SLC1A3, IER5, HOXB3, SLC35A2, BMP4, PSMC5, DCAF15, ANKRD28, ALDH2, SAT1, MRPL39, CEBPB, GPX7, ANP32E, SNX2, ACTR3, GYPC, HAPSTR1, DAP, SULF2, MTPN, MAF1, CORO1C, CTSO, ZNF395, TLE4, POLM, PAG1, RPF2, ISLR, BCL2L1, MARVELD1, RAP1A, BBS4, IDS, LMCD1, MRPS21, SERPINH1, LRTOMT, BAZ1A, HK2, EHD2, EXOC7, NEU1, RSBN1, FN1, KLHL15, TMEM134, DUS1L, PLCG2, PHKB, NRBP2, MRPS12, MPDZ, PAM, TMEM51, ITM2B, PRNP, GBP1, MRPL57, EPSTI1, CSTB, SELENOM, SLC40A1, TNFAIP3, AKAP17A, ZC3HAV1, NOP53, CHERP, COX7B, BHLHE40, LIMD2, AEBP1, FAM114A1, RABGAP1, PSMD7, ARHGAP31, SBDS, PHACTR2, TSPAN4, CCDC50, KBTBD6, SPINT1, PAK1, TIMP1, CSRNP1, MRPL41, PPM1F, NFATC3, GADD45B, UBE2E1, ESD, HOXB2, PLSCR4, LAG3, CAB39, UBE2B, DDX46, HMGA1, RPS18, ATP8B2, PLEC, ARHGAP15, CSRP1, ECM1, SMYD3, ANG, PIM1, PRRG4, DPH3, TET2, GCHFR, XBP1, TNFRSF12A, GIPC1, A2M, HCST, PHLDB1, MYLK, FBXO32, FAP, CARD8, CCDC88B, ATP8A1, TMEM176A, WNT2B, SKAP1, B3GNT7, RAB5IF, NUAK1, PRAF2, SNAI2, APP, UBE3A, COL6A3, MTERF4, PLAU, SLFN5, SLC3A2, TPM2, FBXO2, DSE, ITGA3, LGALS8, OBSCN, ANKRD13A, MUC16, TWF2, CITED4, TUT7, MPZL3, NOL7, RBM38, RGS10, B9D1, ADAMTS4, PFKFB3, OCIAD2, RALGPS2, LXN, RAB7A, SEPHS2, COL6A1, PAK2, PDIA6, ZBTB38, NDC80, ST3GAL4, TSC22D3, NXF1, NDUFS8, RNF166, DAG1, SACK1H, ARL4A, RPLP0, IRF9, LTBP1, ARL5B, MTREX, SRRM2, RPS17, SLC25A19, GSTO1, XRN1, ZDBF2, EIF4A3, LDLR, EGFL7, PTGER4, TSHZ1, PDGFRB, VASH1, MICU3, CDC40, SPSB2, EIF3G, UQCRB, ERO1A, GPR183, MAP1LC3B, ABI3, RASSF3, PTK7, H2AZ1, RBM8A, S100A6, CYBA, LPP, OTUD1, PRDX2, RPS16, FOSL2, EMP3, NME4, CYBRD1, CXADR, CEP350, RPL32, TSC22D2, PODN, ST13, LEAP2, DAB2, MAGI1, IP6K2, PKM, VPS13C, TLE1, TPCN1, RFFL, TUBA4A, FADS2, ADAM12, PPT1, ST3GAL6, SUSD3, CCDC170, PLCG1, MFNG, CREB5, SNRPE, SLC39A13, NBPF14, ABHD11, SEC61B, PRKCH, THEMIS2, DEF6, PCNP, CDC42EP2, SLC16A4, PGM1, ARHGAP21, RNF19A, ATP2B1, MFAP2, MLKL, C3, FKBP1A, HP1BP3, CMTM3, SLC12A8, PTPN4, CLU, GSN, PTPMT1, VAMP5, PLTP, TIMM17A, PSMB9, CORO1A, MT-ND4L, DNTTIP2, NAA40, TIPARP, UACA, COMTD1, SLC35B1, HSPG2, KIAA0040, UBALD2, ZFYVE27, ATF7IP, KLF4, NME7, CDC42EP5, ZFP36L1, SLC15A3, BAG1, BCAM, IGF2BP2, LRRC58, LAMC1, FIS1, DGKE, TNS1, DMKN, MEF2C, SMCHD1, WNT10A, KREMEN1, RASSF4, BGN, C1R, WARS1, DBI, PTPRF, LAPTM4B, ACSL1, YDJC, GET1, GALNS, LYL1, ICAM4, TOR1AIP1, OSBPL8, TCEAL1, GAMT, FNBP1, CSGALNACT2, LRRC59, RHBDF2, HIGD1A, TGM2, SECTM1, HSP90B1, RUNX3, BCL2, HMGB1, ST8SIA4, STXBP2, DAZAP1, SAR1A, NAPA, SEZ6L2, BRD9, GRK6, NCBP2AS2, SLC39A4, CKS1B, SPRED1, LCN2, PTRHD1, OLFM2, PLEKHG1, SLC39A6, NNT, SCPEP1, MXRA8, RPL35A, UBE2Z, FANK1, SMPDL3A, DDX21, CNBP, OTUD4, TNFRSF25, BTN3A1, ZNF710, RDH10, PPP2CB, GPR65, CDKN3, TCERG1, ZNF844, ECI1, SIRAL2, SMOC2, ZNF43, MYADM, PROS1, PXN, FAU, ELK3, MRGPRF, SLC15A4, AURKAIP1, IDI1, ALYREF, KITLG, CD68, WBP2, RPS21, LDB2, PLCB4, FERMT3, ITGA5, PIK3R1, OGA, TENT2, FAM177A1, UAP1, PPP3CA, STAT1, YWHAH, MX1, NFKBID, CNN1, APOE, POLR2K, CCDC51, NDUFA2, USP11, PPP1R12B, PTTG1, GTPBP4, SRPX, TNIP1, ARPC5L, SNRK, PLOD1, ENY2, KRAS, PPP1R13L, OAZ1, ARHGAP10, TTYH3, VMP1, FAM13A, PDP1, FAM43A, GOLT1B, EPS8, GRB2, CHPF2, PLBD1, NUP210, AKAP13, DGKZ, FAM229B, BEX2, HIGD2A, OFD1, ZEB2, PRDX4, DNAJB11, THRAP3, CD14, RUFY3, TSC22D4, ATP1B1, ZWINT, TPMT, TRIM22, MTIF3, UBXN11, BMP2K, TSEN54, LAIR1, CHN1, CTSK, MORN3, ITGB1, ZFHX3, GLUL, USP18, GAA, CANT1, ITPKC, STAT5A, RPL30, MLPH, CCDC8, ITGA6, FARP1, SNRPB, PSAP, AP1S2, EMP1, TPD52, RBM33, CYRIB, ANXA5, LRRC1, UTRN, ZNRD2, MTIF2, FAM78A, UNC13D, LEF1, MECP2, PIK3C2A, CLMN, CACNA1A, EGR1, IL1RAP, BDH2, ATP5MJ, PARP12, MILR1, RPS26, MAFK, DDX6, CRIP2, ADAM8, ACP2, CSDE1, MYC, GABARAP, MLLT11, ATP6V1G1, HTATIP2, IL1R1, AIG1, TTC28, GIMAP7, HES1, RPL8, MGRN1, RRBP1, IER2, NKG7, GPX8, ZNF675, SGK1, CTSH, LITAF, IGFBP7, RNF114, FOXJ3, OCEL1, GNG2, ARRDC1, IFIT3, CSNK2A2, CFB, ARRDC3, RBPMS, PRELID3B, TET1, GOLGB1, CNPY3, EFEMP1, PER3, NINJ2, DRG1, TCEA3, PPP1CB, HCLS1, CHSY1, UQCC3, PERP, LRRFIP2, DUSP6, PHF11, RASAL3, PTGS2, KMT2A, IFIH1, SCAF11, SEC14L1, HDHD3, C11orf96, RNASET2, HERC6, MAP3K8, F3, RNASEH1, ARMH3, C1S, SELENBP1, COA3, ARHGEF1, EOGT, ENTPD1, KLHL23, CRTAP, YEATS4, OSER1, LSM4, RHOC, SH3BP1, MORC4, LGALS3, DNAJB1, SIGIRR, TENT5C, TIMP3, ZSWIM4, LMNA, NKD1, TIMM17B, INHBA, ICAM1, SRGAP3, TEAD4, TES, ADD3, MAGED2, PLAUR, KIDINS220, S1PR1, GFER, CIRBP, MIDN, SPON2, CERT1, PPP2R5A, KIF22, FNTA, ATM, PDPN, BLVRA, WSB1, TIPE1, DAPK1, CCDC85C, NDUFS2, PDK4, TRIM38, TLN1, SETBP1, NFE2L3, RPS14, BAIAP2L1, COL5A2, OGFRL1, CMPK2, BCL2A1, SORT1, PTGS1, NFKB1, MFGE8, FSTL3, GPSM3, IL7R, CAV1, ZNF426, UBE2L6, ACVR1, RBMS1, ARF3, CTSZ, TACC1, APCDD1, C19orf53, MARCKS, RASGRP1, MKRN1, STX10, TSPAN17, GNS, MMP23B, NDRG1, PA2G4, GOPC, EPB41L2, LRP1, ARID5A, PTPN13, URI1, JUP, SCN1B, TK1, TMEM123, FLI1, PYCARD, BAG3, NR2F1, DBF4, SNX9, EVI2B, DRC9, CYCS, MALT1, CTTNBP2NL, NINJ1, FBN1, DOCK9, TUFT1, LEPROTL1, STX7, RBM5, BTG3, OSTC, DDX24, LRRC8C, SSR4, UBE2C, PHB1, KDELR3, MORF4L1, EIF5A, AP1B1, STX11, MANF, PASK, CSK, UBAP1, ITPK1, SULF1, PRDM2, CXCR4, ACTR2, RAP1B, PPIF, PRKCZ, NID1, BPTF, SMIM22, CASKIN2, FARS2, CENPU, NDUFA12, TRAFD1, CDKN1A, ICAM2, LCK, PTPRC, LGALS1, DIXDC1, MYD88, HDDC2, PICALM, NUCB2, MRPS7, CD53, ANKRD44, LRRC41, COL4A1, RPL24, RAC2, MBP, ZNHIT1, PARP1, PPIB, TESC, WIPI1, TMEM132A, ANKRD35, PLAAT4, STK17A, PRDM1, RIOK3, SAMD4A, CD4, TNFAIP8, HOXB4, GPR137B, SERTAD1, ZC3H12A, NDUFA7, DHRS3, ALDH18A1, ACAP1, JUND, RNF220, PPP1R15A, TMEM204, MGAT1, PARP9, CORO1B, RGS1, IFI16, TAGLN, COX6A1, TMED2, RBM28, HSD17B8, DPYSL2, JAM2, MTSS1, TPM3, LRRFIP1, RASSF5, LHFPL2, SURF2, PNISR, HNRNPA0, CD52, LAMB2, TMED9, VCAM1, PHACTR1, CST7, H2AZ2, LRIF1, MAFB, EMILIN1, ITSN2, ACP1, MRI1, BATF3, HLA-E, RIC3, SIK1, ATP5MG, DEGS1, ZC3H15, SFXN3, FHL3, ARHGDIB, STX16, ATP5PB, NCOA7
